Paper: PMC8144672
Gene lists read by software from the paper's tables and supplementary files (Rummagene). Names were converted to human gene symbols, whatever the organism studied; row order is not kept.

Column: mmc1.docx-0-Genes
Caption: Multimedia component 1
Genes (6): BGLAP, BMP2, COL1A1, FOXO1, RUNX2, SOD2
